Paper: PMC4199936
Gene lists read by software from the paper's tables and supplementary files (Rummagene). Names were converted to human gene symbols, whatever the organism studied; row order is not kept.

Column: v1.xml-Table_1-Gene
Genes (5): CFTR, CTLA4, PRSS1, SPINK1, TLR4

Column: v1.xml-Table_2-Gene_Symbol
Genes (6): ACE, AGT, CYP2R1, GC, REN, VDR
